Paper: PMC9388850
Source: Rummagene, which extracts columns of genes from supplementary tables. Genes are given as human symbols even where the study used another organism, and not in the table's order.

Column: Table_3.xls-miRWalk_miRNA_Targets-genesymbol
Caption: The original contributions presented in the study are included in the article/**Supplementary Material**  Predicted miRNA for five hub genes  Click here for additional data file
Genes (5): ATG5 HSPA5 JUN KRAS NFE2L2
